Gene lists read by software from the paper's tables and supplementary files (Rummagene). Names were converted to human gene symbols, whatever the organism studied; row order is not kept.

Genes (406): RREB1, SAMHD1, FGF19, RCOR2, CFAP184, SPTLC3, FOXQ1, LSM5, DLK1, FAM89A, UGT8, IFNE, TES, PROSER1, SUV39H2, RFC4, TGIF2, BLACAT1, CNBP, MOCOS, HIPK3, P4HA2, ACTR8, DUSP4, AGPAT3, SLC4A2, SH2D4A, LAMB2, POLR2D, C1orf198, HDHD5, ZNF99, ATOSA, SLC12A9, S100A13, CFTR, JAZF1, SNRPF, WIPI1, TTLL2, GALNT14, CPEB4, ST3GAL5, PAX8, ZNF670, USP44, SNAI2, RHOQ, APLP2, SUCLG2, SCUBE1, ADRA1B, MATN2, COQ3, ZNF710, MYO7B, ARHGAP10, PLA2R1, FANCA, EMX1, ORC4, GPR37, ILF3, SLC30A3, CALN1, LGALS8, WNT7B, GATA2, GLYATL1, MCM7, MAFB, RPS6KL1, PPIC, RHOC, ITIH5, SIDT2, DOC2A, INSM2, GASK1A, NRARP, SFRP1, PDGFRB, DST, S100A3, FUT9, DIO2, FEZF1, KCNAB3, FAM114A1, BTG4, BAMBI, CKB, GEMIN2, COL18A1, SLCO4A1, ISLR2, TRADD, LDLRAP1, FAM111B, CASTOR1, ZC4H2, CFAP45, KDM1A, BMAL1, NME4, LGSN, CENPU, RGR, ALOX5AP, RRM2, ACADL, OPTN, CALCOCO1, TIGD3, RIN2, AHNAK, KCNJ11, ENHO, KLHDC8A, DNAAF2, ARID5B, PPAT, PTPN14, MYLK4, HDC, CHODL, LRRC15, GABRA3, SMTNL1, DENND2B, EDAR, GCNT4, SH3RF2, EMX2, S100A16, KCNK6, MCM2, FABP7, COMP, GINS2, TDP1, EZH2, MAST4, PRICKLE2, ZNF641, BACE2, SH3BP5, SMAD7, GSX2, MBD5, HAUS6, PRAG1, CHST15, CCN2, LDB3, ULK4, NIPAL2, ADAP2, TMEM179, LRRC32, HILPDA, FAM181A, RBMX, IL36R, GPR17, CENPV, EOMES, PLA2G15, LRIG1, PRSS33, FAS, RAPGEF3, HES5, TENM2, RMI1, PTPRE, LRCH1, CNNM1, AFAP1L1, LAMP3, CRYGD, FOLH1, GALNT18, IQUB, IGFN1, FSTL1, ZNF532, TMED7-TICAM2, HPRT1, DBX2, DMRTA2, ALPL, MYCN, ACTR3C, PLAGL1, TGM2, SNRPE, RRM1, TBR1, SMOC1, GMNN, CHCHD3, TJP1, KRT15, ENTPD3, VSNL1, KRT9, KCNE1, PTPN5, MAGOH, ADGRB1, CPE, HOATZ, USP35, CDH20, HPSE2, FOXG1, TNFRSF19, HERPUD1, HS3ST1, TMEM163, PTGS1, MRPL42, WNT9A, RGMA, VASN, TCIM, TTBK1, ADGRF4, CELF5, MSX2, ADTRP, FHOD3, FOXN4, C1QTNF4, SOX2, ZNF835, C6, TKTL1, KIFC3, NTF4, HTRA1, SGK3, SIRT2, IL1R1, LRCOL1, SLC29A1, RORB, MPPED2, NMRK2, PPP1R14A, ST7, UTP18, TRAM2, CCDC3, DNA2, SFMBT1, FZD10, CCPG1, LHX2, TFAP4, SYTL5, NPR3, GRIA4, TMEM200A, SPTB, PALM2AKAP2, EDN2, CLN5, GAREM2, ITPRIPL2, TNNT2, MFNG, MS4A4A, CACNG7, MATK, ESM1, JCAD, IGSF21, SPATS2L, PLEC, PHYH, CTAGE1, TSPAN9, PARVA, PARD6A, DOCK4, HRH3, RAB30, NABP1, BEST3, LRRC19, MPPED1, MLANA, GPRC5B, ANKRD42, CDKN2B, SYNC, DMRTA1, SNX22, OTUD1, PIMREG, HLF, FEZF2, FCRLA, RGS11, FN1, PIM1, UBE2T, NUP35, KANK4, SNRPD1, PLXNA2, CDC7, PCNA, DHX9, VAX1, SPIDR, C4orf46, TMA16, SEMA3C, LEPR, GPR27, MPP4, SNTB1, ACTRT3, RNF175, GAD2, GLP1R, FBXL14, RAB7B, FGF9, EXOSC7, FBRS, PTBP2, LIMS2, DCDC2, ANGPTL1, SOX11, ETV5, CCNB1IP1, SGK1, UNG, ELP5, RANBP1, GPR149, ORC1, LAYN, TMEM234, ATP10D, TCERG1L, EDN1, SAP30, ASPNAT, RASGRF2, VAMP5, EFEMP1, CPEB2, TENM3, JHY, VGLL4, ZSWIM8, CITED2, ALCAM, AMBN, MPV17L, MYH15, PRDM6, AGBL4, TGFB2, RIMKLA, EED, GHR, CTBS, KIF26A, ZNF728, GGCX, KRT19, CCDC80, SLCO5A1, NAE1, TRIP6, SOX1, DLC1, ETS1, TMEM154, OXTR, ERICH5, NKAIN1, SPSB1, SAAL1, ADAM19, GOLIM4, CHAC2, CTNS, VLDLR, NALF2, TANC1, KHK, H2BC9, ARHGAP45, SLC1A1, SOX21, MAP3K20, UCN2, TMEM106A
Column: 41598_2021_90798_MOESM2_ESM.xlsx-Supplementary_Data_1-gene_name; 41598_2021_90798_MOESM4_ESM.xlsx-Cleaned_MAND_DEG_List-Unnamed_0; 41598_2021_90798_MOESM4_ESM.xlsx-Cleaned_MAND_DEG_List-Unnamed_2
Caption: base read length on an Illumina HiSeq 2500 with an average read count of 2**1**  Supplementary Information 2

Genes (423): LRRC19, HPSE2, ANGPTL1, PTBP2, ZSWIM8, EED, ERICH5, CDKN2B, FN1, FAS, CITED2, PARVA, NABP1, GPRC5B, ATP10D, CHST15, SYNC, LEPR, CKB, SLCO4A1, SMOC1, HPRT1, DIO2, FSTL1, BMAL1, RGL4, LGALS8, INSM2, HRNR, BACE2, ARHGAP45, PTPN5, GEMIN2, FEZF2, IGSF21, SIRT2, PIMREG, CENPU, GALNT14, SPATS2L, ZNF641, C6, PLEC, IL36R, SAP30, MATN2, TMA16, MYH15, LIMS2, GPR17, NME4, UTP18, PAX8, KHK, GAD2, CFAP45, P4HA2, CTBS, TGIF2, TMED7-TICAM2, C1QTNF4, USP35, ALPL, NKAIN1, NTF4, ZNF835, ETS1, JAZF1, FBXL14, EPAS1, HILPDA, NPRL3, SLC29A1, PCDHGB4, VGLL4, PRAG1, NRARP, LDLRAP1, HERPUD1, ILF3, SNRPD2, ACTR3C, SNTB1, LONP1, C4orf46, EDN1, HAUS6, TENM2, AGPAT3, ADGRF4, MATK, TRADD, KANK4, SH3BP5, CFAP184, TIGD3, SMTNL1, TTLL2, PLAGL1, PPIC, SOX21, MFNG, ARID5B, ADTRP, RHOC, ULK4, SIDT2, MS4A4A, GGCX, CCDC80, HIPK3, ALCAM, SPSB1, LRRC15, CDC7, CPEB4, PARD6A, AHNAK, FGF19, SOX11, CTAGE1, MBD5, PCNA, COMP, GRIA4, TENM3, GPR149, SFMBT1, CHCHD3, SOX2, ZNF710, CNBP, LRRC32, RNF175, WNT9A, NUP35, PLA2R1, SAMHD1, TRAM2, TFAP4, RAB7B, RHOQ, LSM5, DOCK4, TMEM234, CHODL, CTNS, TKTL1, ZNF728, EDAR, NAE1, OPTN, MAGOH, GASK1A, KIF26A, RIN2, DLEC1, PIM1, NMRK2, AFAP1L1, RORB, TRIP6, CCNB1IP1, RCOR2, HDHD5, CELF5, KCNE1, HRH3, LAMB2, PPP1R14A, SEMA3C, MAST4, FZD10, RPS6KL1, SUV39H2, RMI1, GALNT18, PLA2G15, KCNJ11, HES5, CPE, FEZF1, CALN1, SH3RF2, RASGRF2, FAM111B, ENHO, EXOSC7, DHX9, HLF, PALM2AKAP2, GLP1R, FOXQ1, FGF9, ZNF99, SLC25A15, RAPGEF3, UGT8, VAMP5, NPR3, DUSP4, LHX2, FANCA, SMAD7, SLC30A3, DLK1, MPV17L, TNFRSF19, MCM2, TES, ACTRT3, DNAAF2, SLCO5A1, KCNK6, RAB30, LAYN, C1orf198, MSX2, LAMP3, SPTB, SPIDR, VAX1, SGK3, MAFB, CALCOCO1, VLDLR, DOC2A, NALF2, PRDM6, SUCLG2, HDC, ITIH5, UCN2, USP44, RANBP1, BLACAT1, KDM1A, PLXNA2, DYNLL1, TMEM179, DENND2B, SNRPD1, SAAL1, BEST3, SNRPE, UBE2T, MCM7, ZC4H2, PROSER1, ADRA1B, RREB1, CHAC2, PTPRE, ANKRD42, FUT9, HTRA1, GAREM2, HS3ST1, TMEM154, HOATZ, ZNF670, PTGS1, AGBL4, FASN, SNRPF, MRPL42, SYTL5, ATOSA, IQUB, FABP7, COL18A1, CCDC3, H2BC9, MYCN, AMBN, CCN2, TGM2, EFEMP1, PSMA7, PRSS33, KLHDC8A, HECA, TDP1, VASN, DNA2, MPPED1, LRCOL1, KRT9, SCUBE1, MOCOS, RIMKLA, TANC1, KRT15, CLN5, FCRLA, VSNL1, LRP12, ST7, EOMES, GATA2, FOXG1, RGR, BTG4, TMEM106A, JHY, ELP5, PTPN14, DMRTA1, DMRTA2, IGFN1, RRM1, IFNE, WNT7B, ASPNAT, LRCH1, S100A13, ZNF532, BAMBI, OTUD1, OXTR, ACTR8, SNAI2, MYO7B, RGMA, TJP1, CENPV, UTS2, ENTPD3, CRYGD, KRT19, RGS11, TMEM200A, FHOD3, DCDC2, EZH2, SH2D4A, CDH20, TTBK1, SFRP1, RFC4, GOLIM4, WIPI1, SLC12A9, ARHGAP21, GLYATL1, COASY, EMX1, FAM181A, CNNM1, FBRS, SOX1, ADGRB1, GABRA3, FAM89A, CCPG1, FOLH1, LDB3, ESM1, PPAT, ST3GAL5, MYLK4, GHR, S100A3, CASTOR1, RBMX, CFTR, LAMC1, DLC1, ISLR2, SLC1A1, SNX22, CACNG7, TBR1, FAM114A1, JCAD, MLANA, ALOX5AP, GINS2, DBX2, LRIG1, TGFB2, APLP2, MPPED2, ARHGAP10, GPR27, SPTLC3, S100A16, KIFC3, SGK1, COQ3, ACADL, EDN2, TCERG1L, TNNT2, ITPRIPL2, ORC1, TMEM163, TSPAN9, PHYH, UNG, LGSN, SLC4A2, POLR2D, ADAM19, NIPAL2, GMNN, PDGFRB, ORC4, ETV5, GPR37, PRICKLE2, KCNAB3, DST, RRM2, CPEB2, IL1R1, MPP4, TCIM, FOXN4, EMX2, ADAP2, GCNT4, GSX2
Column: 41598_2021_90798_MOESM4_ESM.xlsx-Cleaned_MAND_DEG_List-Unnamed_4
Caption: obtained, all reads were analyzed for quality using FastQC (http://www.bioinformatics.babraham.ac.uk/projects/fastqc/), aligned to human genome GRCh**3**  Supplementary Information 4

Genes (422): WNT7B, SPTLC3, COL18A1, PCNA, IGSF21, UTP18, MPV17L, SAMHD1, AFAP1L1, S100A3, HLF, DOCK4, KCNAB3, INSM2, PPIC, DYNLL1, TFAP4, USP44, LRIG1, SMOC1, NTF4, RFC4, ZSWIM8, JCAD, PTPN5, GALNT14, DIO2, MYCN, ELP5, FCRLA, RBMX, HS3ST1, CTAGE1, MOCOS, PSMA7, ZNF670, ADTRP, ANGPTL1, FZD10, PAX8, POLR2D, VAX1, ZNF728, BACE2, CPEB4, RREB1, AGPAT3, SIDT2, SH3BP5, MRPL42, CFTR, ADAP2, ORC1, DOC2A, UTS2, LDLRAP1, LAYN, ARID5B, PLAGL1, GLYATL1, ST7, S100A13, KRT15, DHX9, C4orf46, NMRK2, JAZF1, RAPGEF3, NPR3, OTUD1, RRM1, DMRTA1, PCDHGB4, SEMA3C, HDHD5, ARHGAP10, SLC29A1, CNBP, NALF2, ZC4H2, TMEM234, CITED2, GMNN, EDN2, DCDC2, TKTL1, CHCHD3, RIMKLA, PDGFRB, HPSE2, NUP35, SLCO5A1, ACTR8, ACADL, SLC30A3, KIF26A, CPE, VGLL4, ZNF835, ATOSA, MFNG, SGK1, SMTNL1, CCDC80, LRRC15, OPTN, TANC1, FGF19, PLA2G15, SNTB1, GAREM2, TNFRSF19, ULK4, AGBL4, ITPRIPL2, RCOR2, CELF5, TMED7-TICAM2, VSNL1, DUSP4, HILPDA, ZNF532, ENTPD3, HERPUD1, UGT8, TIGD3, GINS2, CLN5, PTGS1, TMEM154, PTPN14, UNG, C1QTNF4, LRRC19, LRRC32, TRADD, ACTRT3, SNRPD1, SYNC, TTLL2, IQUB, CCNB1IP1, RANBP1, SNAI2, EED, H2BC9, GASK1A, TMA16, PRSS33, ISLR2, TRIP6, IL36R, CNNM1, SOX1, SLC25A15, EMX2, RHOQ, LONP1, EDN1, SMAD7, RGR, SAP30, GSX2, SLCO4A1, CALCOCO1, RGL4, SOX21, FUT9, AMBN, FASN, FABP7, CTBS, SLC1A1, MYLK4, SGK3, APLP2, AHNAK, TSPAN9, ZNF641, BMAL1, OXTR, IL1R1, CRYGD, LDB3, ETS1, LAMB2, SUV39H2, SYTL5, RAB7B, FAM89A, FOXN4, ORC4, USP35, CHAC2, LSM5, KHK, CFAP45, ALPL, GOLIM4, EFEMP1, FOXQ1, FGF9, WIPI1, LHX2, PARD6A, SLC4A2, LGSN, BTG4, ESM1, ADGRB1, EZH2, VASN, DMRTA2, FEZF1, CPEB2, CENPV, MPPED2, CKB, LRP12, ILF3, DLK1, CCPG1, DNAAF2, UBE2T, SOX2, SH2D4A, TNNT2, HECA, LAMC1, GPR17, NPRL3, CASTOR1, ADAM19, VAMP5, SNRPD2, HRNR, MS4A4A, C1orf198, GPRC5B, EDAR, PPP1R14A, BAMBI, TCIM, CDC7, PLXNA2, HES5, HRH3, P4HA2, TDP1, MAFB, TENM2, ACTR3C, KIFC3, FBRS, CDKN2B, KRT19, MCM2, FBXL14, KCNJ11, GPR27, ZNF710, GABRA3, GLP1R, ADGRF4, RRM2, ANKRD42, BLACAT1, RAB30, S100A16, TMEM163, ARHGAP45, SPTB, TGFB2, EOMES, MAGOH, FAM181A, ENHO, PIM1, ADRA1B, MPPED1, ATP10D, TJP1, RPS6KL1, EXOSC7, TCERG1L, LRCOL1, TENM3, TMEM179, RASGRF2, COASY, ASPNAT, TMEM200A, GPR149, KRT9, HTRA1, TGIF2, JHY, MYH15, KCNK6, MATN2, PHYH, CHODL, PIMREG, TTBK1, SIRT2, TBR1, SPATS2L, PRICKLE2, PROSER1, NIPAL2, SNX22, FAM114A1, GEMIN2, IGFN1, RNF175, SNRPE, NKAIN1, CCN2, TES, CALN1, CENPU, SPSB1, DNA2, ITIH5, RGS11, NRARP, ARHGAP21, SOX11, PTPRE, ETV5, ST3GAL5, VLDLR, DLEC1, SUCLG2, LAMP3, GAD2, SFMBT1, TMEM106A, UCN2, SAAL1, SPIDR, KDM1A, EMX1, GCNT4, NME4, MPP4, SFRP1, TRAM2, DST, CFAP184, FSTL1, PPAT, HAUS6, GATA2, GGCX, LEPR, FANCA, KANK4, TGM2, NAE1, PRAG1, GALNT18, ZNF99, MCM7, CTNS, SH3RF2, FAS, MATK, PARVA, KCNE1, MYO7B, HPRT1, IFNE, HDC, WNT9A, SCUBE1, COQ3, PLA2R1, RIN2, MLANA, FEZF2, PTBP2, PLEC, CDH20, CACNG7, GPR37, RGMA, LIMS2, ERICH5, HIPK3, MAST4, MSX2, PRDM6, BEST3, NABP1, DLC1, LGALS8, ALCAM, GHR, GRIA4, DENND2B, LRCH1, EPAS1, KLHDC8A, COMP, RMI1, CHST15, CCDC3, FAM111B, HOATZ, MBD5, FOLH1, SLC12A9, ALOX5AP, FN1, RHOC, SNRPF, C6, FHOD3, RORB, FOXG1, DBX2
Column: 41598_2021_90798_MOESM4_ESM.xlsx-Cleaned_MAND_DEG_List-Unnamed_6
Caption: obtained, all reads were analyzed for quality using FastQC (http://www.bioinformatics.babraham.ac.uk/projects/fastqc/), aligned to human genome GRCh**3**  Supplementary Information 4

Genes (422): BACE2, LRCH1, WNT7B, FOXG1, NPRL3, LRRC15, CFTR, C1orf198, SPTLC3, SNTB1, CCDC3, CNBP, RIMKLA, MLANA, CPE, VASN, SLC29A1, FOXQ1, ELP5, DLC1, JCAD, RGS11, RGR, HES5, ERICH5, TGM2, LDB3, CHCHD3, DUSP4, PTPN14, PLAGL1, ZNF641, CDH20, SEMA3C, VLDLR, PAX8, TSPAN9, MATK, CALCOCO1, KCNE1, LIMS2, SYTL5, BTG4, FHOD3, MSX2, ISLR2, SOX1, GPRC5B, H2BC9, PRAG1, RFC4, CHST15, MYLK4, ETV5, CFAP45, EDN1, HECA, CKB, UGT8, RASGRF2, DHX9, KIFC3, BAMBI, RHOC, PDGFRB, CDC7, ZNF99, KCNK6, LRP12, GPR37, RCOR2, SH3RF2, INSM2, PRDM6, LRRC19, SOX21, TNFRSF19, NKAIN1, SIRT2, MYCN, DBX2, ARID5B, ATOSA, MS4A4A, SLC1A1, GPR27, SGK1, TMEM200A, TMA16, SMTNL1, LONP1, ARHGAP45, TJP1, PIMREG, DLEC1, SPIDR, LDLRAP1, FSTL1, KIF26A, ESM1, LRCOL1, COASY, ARHGAP10, FGF19, NRARP, TENM2, JAZF1, AFAP1L1, CCN2, SPATS2L, FANCA, LAMP3, GALNT18, KCNAB3, KLHDC8A, OTUD1, SAMHD1, LSM5, GLP1R, ST7, OPTN, CENPU, VSNL1, ZC4H2, CPEB2, KANK4, ANKRD42, MCM2, SLCO5A1, TTBK1, EPAS1, TIGD3, CPEB4, EMX1, BLACAT1, TGIF2, EDAR, PTPN5, KRT9, CELF5, LHX2, HRH3, NALF2, SPSB1, CASTOR1, IL36R, SFRP1, DCDC2, NAE1, NTF4, ITPRIPL2, PLA2G15, GLYATL1, ULK4, BEST3, SH2D4A, RHOQ, UTP18, RNF175, NPR3, KDM1A, SLC12A9, ZNF670, FOXN4, SFMBT1, NUP35, GALNT14, CENPV, GCNT4, RGMA, VAMP5, IGSF21, MYO7B, CTAGE1, SCUBE1, MYH15, DST, DLK1, WIPI1, ITIH5, MAGOH, PLEC, ADGRB1, RANBP1, EDN2, BMAL1, PHYH, GASK1A, SNRPE, ZNF532, CTBS, TBR1, SH3BP5, FAM114A1, CRYGD, GOLIM4, PARVA, ADRA1B, ZNF710, ETS1, C6, AMBN, TMEM234, ACADL, MBD5, TRADD, RORB, HTRA1, FAM89A, DENND2B, LGALS8, HILPDA, NME4, FAM111B, TMEM179, GPR149, AGPAT3, EXOSC7, RRM1, PROSER1, GAD2, AHNAK, IGFN1, POLR2D, NABP1, ALPL, TANC1, SLCO4A1, JHY, ADGRF4, SUV39H2, GSX2, SOX11, KRT19, GEMIN2, CHODL, CHAC2, CITED2, SNX22, NMRK2, FBRS, GRIA4, TFAP4, DOC2A, RREB1, TCERG1L, CCDC80, FASN, HPRT1, ENHO, CNNM1, SNRPD1, GINS2, ENTPD3, AGBL4, ANGPTL1, PLA2R1, SMOC1, CLN5, GHR, HAUS6, S100A13, PRSS33, HDHD5, TES, FZD10, RBMX, ASPNAT, MPPED2, PRICKLE2, PALM2AKAP2, LGSN, PARD6A, FOLH1, CACNG7, SGK3, CDKN2B, DNAAF2, TMEM106A, HS3ST1, EFEMP1, FBXL14, GPR17, HPSE2, EOMES, SLC30A3, CCPG1, ZNF835, ATP10D, GABRA3, MFNG, SNRPF, MATN2, HERPUD1, PTBP2, TENM3, TCIM, HDC, LAYN, HIPK3, UNG, CFAP184, SAAL1, SLC4A2, DMRTA1, COL18A1, SYNC, ALCAM, MPV17L, ACTR3C, PCNA, ADAP2, PTPRE, LAMB2, HLF, RAB7B, RPS6KL1, FN1, MPPED1, GATA2, LAMC1, LEPR, EED, ACTR8, KHK, FGF9, DYNLL1, ST3GAL5, MOCOS, RMI1, ZSWIM8, RGL4, FUT9, SPTB, ACTRT3, ORC1, ALOX5AP, DNA2, EZH2, PLXNA2, UCN2, KCNJ11, SNRPD2, WNT9A, APLP2, DIO2, UTS2, SLC25A15, TKTL1, S100A16, ORC4, GAREM2, KRT15, IL1R1, USP44, LRRC32, PPIC, RRM2, PCDHGB4, HOATZ, OXTR, SIDT2, C1QTNF4, PPP1R14A, SAP30, COQ3, IQUB, SUCLG2, DOCK4, SMAD7, FEZF2, PSMA7, TMED7-TICAM2, CTNS, TRAM2, MAST4, ARHGAP21, LRIG1, FCRLA, RAPGEF3, SNAI2, VAX1, TGFB2, GGCX, SOX2, C4orf46, TTLL2, FAS, ILF3, TRIP6, MPP4, GMNN, USP35, PTGS1, PPAT, RIN2, ADTRP, NIPAL2, FAM181A, TMEM163, ZNF728, ADAM19, FEZF1, TNNT2, TMEM154, CALN1, DMRTA2, MRPL42, IFNE, COMP, UBE2T, CCNB1IP1, PIM1, EMX2, P4HA2, TDP1, HRNR, S100A3, FABP7, MAFB, VGLL4, RAB30
Column: 41598_2021_90798_MOESM4_ESM.xlsx-Cleaned_MAND_DEG_List-Unnamed_10
Caption: obtained, all reads were analyzed for quality using FastQC (http://www.bioinformatics.babraham.ac.uk/projects/fastqc/), aligned to human genome GRCh**3**  Supplementary Information 4

Genes (494): LZTR1, CHRM3, CNTN3, GDA, DLG1, CHD8, ASTN2, EBF3, MUC4, MAPK3, ANXA1, KCNMA1, AGMO, DLGAP1, HNRNPH2, CA6, ADCY3, ACE, DIPK2A, AGO3, CUL7, ITSN1, CHMP1A, MBD4, KCNC1, ERMN, KANSL1, MIB1, DNER, MLANA, FRMPD4, CYP27A1, ABCA13, CGNL1, DYDC1, KRT26, GUCY1A2, AVPR1B, HCN1, DENR, DDX53, KCNQ3, ARHGAP5, LRFN5, DOCK8, AGAP1, EXOC6B, CNOT3, GRID1, HECTD4, APH1A, MECP2, KCNS3, KCND2, CAPN12, DRD2, DAGLA, CYLC2, CTNND2, DST, GALNT13, CACNA2D1, IL1RAPL1, GIGYF2, KMT2A, DVL3, IL1R2, HLA-A, CDC42BPB, CACNA1B, GLRA2, HLA-G, GPC4, KPTN, CDH13, HYDIN, CASK, GTF2I, ABCA7, CADM1, ANK2, EIF4E, DISC1, DSCAM, CDKL5, MFRP, EGR3, AFF2, DLL1, MRTFB, ALDH1A3, DOLK, CMIP, GLIS1, MYO1E, GALNT8, CLTCL1, GRIK2, CACNA1D, GRIP1, BTRC, MAGEL2, GNB1L, ASAP2, AGBL4, KCNQ2, CD99L2, DIP2C, CPT2, GAS2, MDGA2, DPP3, CNTNAP4, LRFN2, ESR2, MSR1, CNTNAP5, ATP10A, DHX30, FHIT, ACY1, ITPR1, LEO1, KDM4B, GABBR2, FGA, ADRB2, CDK13, FOXP1, BRAF, DEAF1, HSD11B1, MSANTD2, EHMT1, CDH11, MACROD2, EP300, CCIN, CSDE1, ATRX, DPP10, CHRNA7, FOXG1, MEGF10, ELAVL2, MAOB, C12orf57, KIF14, LAMA1, CAMK2A, ASH1L, LRBA, CDH22, INTS1, KMT2C, CHAMP1, KIRREL3, GALNT14, AMPD1, DIP2A, ADORA2A, GRIK5, BRCA2, KCNB1, DNMT3A, BAZ2B, ADK, FAT1, ACHE, CLASP1, BCAS1, ADNP, KMT5B, CNGB3, AGO4, MCM6, MED13, GIGYF1, HIVEP3, CYP11B1, AR, HDLBP, AMT, LAMB1, JMJD1C, KATNAL2, MAOA, GABRG3, AUTS2, ERBIN, EPC2, DOCK1, MET, GPX1, BTAF1, MEIS2, LIN7B, LRRC1, EXOC6, ALDH5A1, HOMER1, CACNA1A, DLX3, GRIN1, AGAP2, HTR3A, GRM7, CSNK1E, INPP1, CTTNBP2, CNKSR2, CTNNB1, MYH10, KIF13B, BST1, CPZ, LZTS2, GRIA1, GPD2, ARHGAP11B, CTCF, CDH8, ELOVL2, GPR37, ARHGEF10, CCDC91, ABAT, LRP1, HS3ST5, C15orf62, CACNA2D3, ADORA3, MBD1, KLF16, EXOC5, CNTN5, KAT6A, HDAC4, HOXA1, MNT, CNTNAP3, MED12L, DPYSL2, ALG6, DUSP15, EXOC3, ADSL, DMPK, CHD1, ICA1, GPR85, CLCN4, CACNA1G, EPPK1, DIXDC1, FAN1, ADSS2, IRF2BPL, FABP5, LRP2, DDC, BIRC6, CTNNA3, CPEB4, TSLIG3C, IMMP2L, DOCK4, GRIK3, LEP, DYRK1A, HLA-B, LRRC4, METTL26, CHD7, HDAC8, KCNJ15, ASMT, ADCY5, HTR3C, CACNA1I, MBD5, CELF4, CHRNB3, KCND3, CADPS, MED13L, CCSER1, KDM1B, DLGAP2, HECW2, CADM2, GPHN, EIF3G, CDK8, LMX1B, ARHGAP32, DLG2, KCNJ10, DRD1, MEF2C, DNAH17, CCNG1, CACNA1C, KDM5B, IL1RAPL2, CSMD1, KCNK7, FAM47A, CMPK2, DHCR7, CNTN6, ETFB, ARNT2, CHD2, EEF1A2, H2BC11, INTS6, AP1S2, GRID2IP, BRSK2, EPHB2, GOLM2, BRD4, HERC2, BICDL1, HCFC1, FBXO33, KHDRBS2, MYO16, ACTL6B, MTF1, AHI1, LNPK, MUC12, GLO1, DNAH10, GABRA3, FMR1, MBOAT7, AKAP9, MCM4, KRR1, CAPRIN1, CREBBP, HTR1B, GRIA2, DPYSL3, CACNA1F, CARD11, ANKS1B, DYNC1H1, EXT1, CDH9, FBN1, CUX2, CAMK4, KIAA1586, HRAS, GRM5, MCPH1, AGO1, CIBAR2, IQSEC2, MEMO1, ADA, APBB1, CTNNA2, GSTM1, LILRB2, MBD3, DEPDC5, CCDC88C, KMT2E, ESRRB, AHDC1, AVPR1A, DAPP1, CHD3, ELP4, JARID2, CC2D1A, COL28A1, KAT2B, CAMK2B, DDX3X, BCL11A, CD38, CX3CR1, KDM6B, ILF2, CADPS2, MYH4, CASZ1, DMXL2, EFR3A, ARID1B, EMSY, GPC6, BCKDK, DLX2, ATP1A3, KIF5C, CDH10, ATP6V0A2, HLA-DPB1, KANK1, CHKB, CYFIP1, ACTB, DNAH3, ERG, ANK3, CEP290, GABRB3, FOXP2, ACTN4, ANKRD11, HEPACAM, GATM, DRD3, MTOR, CCT4, CNTNAP2, ASXL3, CACNA1H, FRK, ATP2B2, ARX, CUX1, C4B, DLX6, GNAS, MARK1, DMD, FCRL6, GABRA4, HLA-DRB1, EN2, KDM4C, GRID2, CNR1, KATNAL1, CIB2, ARHGEF9, CEP135, GRIN2A, IQGAP3, MEGF11, FBXO11, APBA2, CUL3, DPP6, CECR2, CIC, GRIK4, DMWD, DLG4, MBD6, CACNB2, GGNBP2, KDM6A, ITGB3, CACNA1E, EP400, ASPM, CCNK, FEZF2, GRIN2B, ATP1A1, FBXO40, DLGAP3, AGTR2, BBS4, CLN8, KCTD13, KDM5C, BCORL1, DYDC2, DPYD, ABCA10, HNRNPU, HMGN1, ARID2, CEP41, HUWE1, MTHFR, DPP4, CELF6, CNTN4, ASB14, CD276, AZGP1, BRWD3, ELAVL3
Column: 41598_2021_90798_MOESM4_ESM.xlsx-Cleaned_SFARI_Gene_List-Unnamed_0
Caption: obtained, all reads were analyzed for quality using FastQC (http://www.bioinformatics.babraham.ac.uk/projects/fastqc/), aligned to human genome GRCh**3**  Supplementary Information 4

Genes (905): KANK1, KDM6B, BIRC6, RNF135, ANKS1B, SNAP25, CADM1, ACTN4, RAPGEF4, PCDHAC1, ACTL6B, SNTG2, PCDHA3, KCTD13, DLGAP2, DIXDC1, FBXO11, PRKAR1B, BCORL1, LAMB1, CDH22, SSRP1, PHB1, KANSL1, HRAS, ZNF804A, ADCY8, LNPK, FGA, SMURF1, FBXO33, COL28A1, DEPDC5, WNT1, SETDB1, GRIA1, SEMA5A, SPAST, CDH11, CACNB2, C15orf62, GRIA2, KIRREL3, PTPRT, ARID2, PCCA, CYLC2, PCM1, ZNF18, CCNG1, ITSN1, IMMP2L, SOD1, METTL26, MYO5A, LEO1, NEO1, KMT5B, KCNC1, SDC2, PHF21A, GPR85, PLN, MACROD2, UBE3A, STXBP5, CLN8, ARID1B, DYDC1, ADCY5, DLG2, LZTR1, PTBP2, ZNF517, EXOC5, LIN7B, FRK, UBE3C, HLA-DRB1, LRRC4, HLA-DPB1, NFIX, STYK1, KDM4B, ZSWIM6, MBD5, KCNS3, CTTNBP2, IQGAP3, PRKCA, ATP6V0A2, SEZ6L2, DOCK1, DPP3, SLC7A7, RAC1, CNGB3, CACNA1C, AMT, CHRNB3, NR2F1, CSDE1, DENR, PRKD1, SLC9A6, INTS6, TCF7L2, TM4SF19, ASPM, POMGNT1, ADORA2A, THBS1, ACY1, PER2, CACNA1A, ABCA13, BRSK2, GPR37, SLC24A2, MCPH1, GNB1L, GABRA3, TTI2, GLRA2, TBR1, ARHGEF10, SYN1, PAH, DPYD, GABRB3, TRAF7, PDCD1, EIF4E, AGMO, KAT6A, TBL1X, SIK1, PTCHD1, UNC79, ASXL3, USP7, CIB2, LAMA1, HLA-A, CREBBP, CELF6, JARID2, GRM7, ST7, CACNA1D, CEP135, DPYSL2, BRWD3, BBS4, TRIP12, MLANA, PCDHA8, SLC7A3, CEP41, CNTN4, TBC1D23, CCIN, ASTN2, DIP2C, PARD3B, KRT26, HIVEP2, SNX5, KCND3, ZC3H11A, KCND2, HTR1B, XPC, NFIB, KAT2B, PPFIA1, SHANK2, SLC6A4, ZBTB16, DOLK, FCRL6, DIP2A, SLC4A10, DLG1, NRP2, SCN9A, NAA15, DUSP15, CEP290, RNF38, MFRP, PCDHA13, PREX1, GDA, DYRK1A, MBD1, PAK2, TERF2, MUC4, SLC1A2, TOP3B, ZNF462, TAF1C, GALNT14, MYH4, ROBO2, CACNA1F, HNRNPU, AP1S2, DIPK2A, ANK2, TRIM33, INPP1, SLC27A4, PHF2, TMLHE, RALGAPB, CMPK2, DPP4, RAB2A, GATM, UBR5, EXT1, H2BC11, TCF4, IL1RAPL2, DNER, PTPN11, CTCF, WDFY3, ZMYND11, SATB2, SYT17, KCNJ15, DPP10, CD276, ACTB, NCKAP1, SNX14, ETFB, PPP2R5D, OXT, SETD2, AGAP2, AHI1, CHAMP1, TBX1, MAGEL2, ST8SIA2, GNAS, UPF3B, DMXL2, POLA2, LRFN5, ZWILCH, SYN2, ZNF626, AFF2, NCKAP5, TECTA, CACNA2D3, CX3CR1, TDO2, DRD1, SGSH, NR4A2, KCNB1, NUP133, NRCAM, ADA, EP300, PRKCB, HCN1, UBE2H, PRICKLE1, NXPH1, CACNA1H, MEGF10, KHDRBS2, NIPA1, KLF16, DYDC2, KDM3B, FBN1, ADNP, CUX1, PLAUR, PCDHA10, SOX5, CHD1, SBF1, PTEN, MED12L, UBN2, LRP1, C4B, ABCA7, ZBTB20, NTNG2, SLCO1B3, NTNG1, ELAVL3, DNAH3, SHANK1, SETBP1, CHD8, GRID2, USP9X, POGZ, CUL3, HOMER1, YY1, RHEB, ARHGAP32, HLA-G, SPEN, DVL3, NLGN4Y, MYO1E, CD99L2, EXOC6, HNRNPH2, PHIP, SASH1, MED13L, KIF14, CC2D1A, SAMD11, RPL10, SYT1, IQSEC2, SHOX, SLC12A5, PAX6, LILRB2, CNTNAP2, MAPK3, GLIS1, CNKSR2, FAN1, AGO3, DSCAM, ADK, ZNF827, SLC6A3, SLITRK5, GRIK5, CHKB, CNR1, NTRK3, GGNBP2, BCKDK, IL1R2, CTNNB1, RAB43, FABP5, STAG1, TBC1D31, ELOVL2, OFD1, PAX5, PCDHAC2, CLCN4, ATP1A1, AGAP1, CDK8, ELP4, CHRM3, MBD4, HCFC1, AHDC1, SRSF11, SETD5, OTX1, ADRB2, HLA-B, CASK, KMT2E, ZNF713, ARX, PITX1, DRD2, CNTN6, DRD3, ATP1A3, PLXNA3, RERE, EP400, MBD6, SET, KMT2C, NDUFA5, BRAF, TSPAN17, PCDHA5, CPZ, LZTS2, NAALADL2, TSPOAP1, SYNCRIP, EFR3A, BST1, HECW2, AVPR1B, PLCB1, FHIT, YEATS2, LRRC1, CHD7, CNTN5, GIGYF2, USP9Y, SERPINE1, DOCK8, PPP1R1B, TLK2, KCNMA1, MYO16, CDH13, DDX3X, JMJD1C, PACS1, VPS13B, C12orf57, DLGAP3, CELF4, DNAH17, NLGN3, PTPRB, SF3B1, GLO1, ITPR1, MET, CACNA1E, MDGA2, SON, FOXG1, CCT4, CADM2, HIVEP3, EGR3, HTR3C, DMPK, TSC2, ASMT, ATP2B2, PCDHA7, BAZ2B, CACNA1I, TAF1, EPPK1, TMEM39B, REEP3, PON1, KIAA1586, PCDHA6, PCDH15, RAD21L1, ADSL, MEIS2, RELN, MBOAT7, ESRRB, VIL1, MCM6, ASB14, ALDH5A1, LRBA, BCL11A, PRKN, GRIN1, TSC1, CCDC91, CSMD1, MYT1L, HS3ST5, PYHIN1, PPP2CA, NIPA2, PPM1D, BTRC, SETD1B, NR3C2, DAPP1, AMPD1, MEGF11, USP45, DPYSL3, MSR1, HOXA1, NIPBL, DOCK4, CDH8, TRPM1, SLC22A9, HDAC4, PRKDC, SMC1A, SLC22A15, DISC1, CACNA1G, ERG, PDE1C, CUX2, GPHN, ERMN, GRIP1, UNC80, PXDN, KDM5C, NRXN2, RNF25, NR1D1, GRIK3, HDLBP, PTK7, P2RX5, ATP10A, CDK13, KDM6A, NCOR1, TRIO, PHF3, CAMK2B, SRCAP, BTAF1, NLGN2, AR, NRXN1, CASZ1, SETDB2, MTF1, KMT2A, NF1, RPS6KA2, EIF3G, USH2A, ADSS2, ARNT2, LEP, CCSER1, HEPACAM, PLCD4, NINL, SAE1, SMC3, CACNA1B, GPD2, CMIP, POT1, ZNF774, PRODH, DNMT3A, TSPAN7, DMWD, ZNF385B, EEF1A2, GRIK2, TSHZ3, FOXP1, ZNF548, CCDC88C, SMARCA4, MNT, MTHFR, HYDIN, CARD11, AGBL4, PCDHA12, CHD3, ZNF292, RORB, ACE, NLGN4X, IL1RAPL1, FEZF2, FOXP2, TM4SF20, UNC13A, PRKD2, SRGAP3, PTPRC, EXOC6B, AKAP9, KIF5C, TAOK2, TANC2, SLC6A8, SH3RF3, CAMK4, SMAD4, CHMP1A, ICA1, MED13, QRICH1, ANKRD11, RAI1, TSPAN4, SPARCL1, SLC25A27, PAPOLG, MYH10, GPC6, PCDH19, AGTR2, MUC12, ARHGAP11B, MTOR, GALNT8, DLL1, SIN3A, CCNK, SMARCC2, USP15, KATNAL2, RASSF5, RAD21, OR2M4, GPX1, GIGYF1, PCDHA9, BRCA2, MYO9B, HERC2, RAB11FIP5, DLX6, TTN, CYFIP1, APH1A, ASAP2, CNTNAP4, TRAPPC9, TNRC6B, CLASP1, MYO5C, KRR1, PHRF1, CHD2, CIC, PSMD12, SMG6, OCRL, EN2, NUDCD2, DEAF1, HMGN1, SYNGAP1, ALG6, GRM5, CHRNA7, FAT1, PPP2R1B, CYP11B1, GTF2I, PSD3, CADPS, OR1C1, CGNL1, CD38, NBEA, DDX53, TRRAP, EBF3, NTRK1, TERB2, MAOB, TBCK, STX1A, POMT1, NEGR1, MBD3, KDM1B, NTRK2, RALA, OPHN1, PCDHA2, NFE2L3, KCNJ10, HSD11B1, NPAS2, PLXNB1, OR52M1, RANBP17, BRD4, MECP2, NSD1, RPS6KA3, ZFYVE26, DAGLA, SLC7A5, CAMK2A, LRFN2, DYNC1H1, DHX30, ACHE, EXOC3, ARHGAP5, RORA, CTNNA2, PCDH9, GSTM1, NUAK1, SYAP1, WWOX, CACNA2D1, RBFOX1, SYNJ1, CLTCL1, ELAVL2, THRA, PCDHA4, EPC2, VAMP2, TSLIG3C, WDR26, IRF2BPL, NLGN1, MRTFB, HDAC8, EPHB2, NAV2, BCAS1, PRR12, PDK2, DDC, AUTS2, POU3F3, AGO4, GRIN2A, GABBR2, LRP2, RBM27, SLC9A9, KIF13B, FRMPD4, MIB1, CIBAR2, GABRA4, CADPS2, FAM47A, ANXA1, RGS7, PAK1, CPEB4, NFIA, ZNF559, CAPRIN1, GALNT13, GOLM2, EHMT1, SPP2, PCDH10, PNPLA7, AGO1, DLX2, WNK3, PCCB, CA6, PRICKLE2, SCN1A, DLX3, ANK3, PEX7, DLGAP1, SCFD2, NACC1, DST, SLC6A1, EMSY, PCDHA1, HUWE1, CNTNAP3, KDM4C, TAF6, GAS2, PAFAH1B2, MEMO1, ATRX, PCDHA11, XPO1, CNOT3, SLC38A10, PER1, ESR2, KCNK7, TCF20, TAOK1, GPC4, SLC25A39, GUCY1A2, TBC1D5, SLC25A12, MEF2C, RIMS3, YTHDC2, PLXNA4, RIMS1, RIT2, KDM5B, CDC42BPB, FBXO40, VDR, CECR2, PRUNE2, SMARCA2, DHCR7, OR2T10, MARK1, SCN2A, TBL1XR1, UPF2, SCP2, AZGP1, ITGB3, NEXMIF, ASH1L, CNTN3, SGSM3, VASH1, GRIK4, DMD, YWHAE, RHOXF1, NRXN3, CSNK1E, APBA2, CTNNA3, PCDH11X, CDKL5, LMX1B, SCN8A, CDH10, TET2, DNAH10, TUBGCP5, PATJ, UIMC1, DPP6, DLG4, KCNQ2, SND1, SLC1A1, CTNND2, CNTNAP5, ZC3H4, ODAD4, CDH9, VSIG4, CYP27A1, SLC35B1, INTS1, BICDL1, GRID1, OXTR, OTUD7A, WAC, ERBIN, MAOA, RFX3, PACS2, GRID2IP, ALDH1A3, CPT2, PHF8, MCM4, ADORA3, KPTN, SLC45A1, HECTD4, PIK3CG, PIK3R2, PBX1, CIMAP1D, ARHGEF9, CAPN12, AVPR1A, PTGS2, SCN4A, HTR3A, CUL7, FMR1, PRPF39, TRPC6, SHANK3, P4HA2, WDFY4, MSANTD2, APBB1, ADCY3, STK39, ABCA10, SYNE1, ABAT, GRIN2B, KCNQ3, STXBP1, KATNAL1, WASF1, NSMCE3, ILF2, TPO, TRAPPC6B, RLIM, RAB39B, SLC29A4
Column: 41598_2021_90798_MOESM4_ESM.xlsx-Cleaned_SFARI_Gene_List-Unnamed_2
Caption: obtained, all reads were analyzed for quality using FastQC (http://www.bioinformatics.babraham.ac.uk/projects/fastqc/), aligned to human genome GRCh**3**  Supplementary Information 4

Paper: PMC8163803 (part 1 of 3)
